Source: Rummagene, which extracts columns of genes from supplementary tables. Genes are given as human symbols even where the study used another organism, and not in the table's order.

Genes (8): AHRR, CNTNAP2, CYP1A1, EXT1, GFI1, MYO1G, RUNX1, TTC7B
Column: v1.xml-Table_1-Gene

Paper: PMC6433420
